Paper: PMC6868129
Source: Rummagene, which extracts columns of genes from supplementary tables. Genes are given as human symbols even where the study used another organism, and not in the table's order.

Column: 41598_2019_Article_52841.nxml--Gene
Caption: did not show discrepancies between datasets. The top 10 genes are shown in Table **2**  Genes associated with relapse in uveal melanomaJPH1PTP4A3ID2POP1CYP4X1HPNFYNLPIN1ETNPPLMARC2TLCD1TSC22D1VCPIP1ANGRAB11FIP1DNAAF3GALMASAP1CBSMTFR1
Genes (20): ANG, ASAP1, CBS, CYP4X1, DNAAF3, ETNPPL, FYN, GALM, HPN, ID2, JPH1, LPIN1, MTARC2, MTFR1, POP1, PTP4A3, RAB11FIP1, TLCD1, TSC22D1, VCPIP1
